Source: Rummagene, which extracts columns of genes from supplementary tables. Genes are given as human symbols even where the study used another organism, and not in the table's order.

Genes (525): ABCG1 ABHD3 ACER3 ACO1 ACOT9 ACVR1B ADAR ADGRE1 ADGRE3 AGFG1 AGRN AHSP ALOX5AP ANKFY1 ANKRD22 ANKRD34B AP1S1 AP3B2 APOL1 APOL2 ARFIP1 ARG1 ARHGAP25 ARHGAP26 ARRDC3 ARRDC4 ASPRV1 ATP13A3 ATP5F1A ATP5MJ ATP5PB ATP9A AVIL BATF BATF2 BAZ2B BPI BTN3A2 C1orf122 C1orf162 C3AR1 CA4 CACFD1 CAMK2G CAPG CASS4 CATSPER1 CC2D1B CCR3 CCRL2 CD163 CD177 CD24 CD300LB CD44 CD48 CD63 CD79B CD82 CDADC1 CDC26 CDK17 CEP19 CEP63 CERS2 CETP CFAP92 CHCHD7 CHI3L2 CHIT1 CHKA CHST11 CIB3 CISH CKAP4 CLCN2 CLEC17A CLEC1A CLEC4D CLEC9A CMKLR1 CMPK2 CNFN CNPPD1 COLGALT1 COMMD6 COMMD8 COX6A1 COX6B1 COX7A2 COX7A2L COX8A COXFA4 CPNE5 CPPED1 CR2 CRISP3 CUEDC1 CXCR2 CXorf58 CYB561 CYB5R3 CYBB CYC1 CYP4F12 CYSTM1 DAZ3 DBN1 DDAH2 DDX60 DDX60L DEFA1 DEFA1B DEFA3 DGKI DGLUCY DHCR7 DHX34 DIP2B DOCK5 DPM3 DTX1 DTX3L DYTN E2F1 EEF2 EGLN1 EIF2AK2 EIF5A ELAPOR1 ELOB ENTPD7 EPHB1 EPHB2 EPSTI1 ERH ETS2 ETV7 EVA1C EXOSC4 FABP6 FAM174B FAM20A FBXO39 FBXW2 FCER1G FCGR3B FCRL2 FECH FFAR3 FHIP1A FLII FOXC1 FRMD3 FRY FSD1L FUZ GADD45A GALM GALNT2 GAPDH GBP6 GDPD3 GGCX GGT5 GLI1 GLS GPAA1 GPR155 GPR68 GRAMD1B GRB10 GRINA GYG1 GYPB H2BC18 H4C11 HAL HBD HERC5 HERC6 HES4 HGF HK3 HMGA1 HNRNPH3 HP HPGD HPR HS3ST3B1 HSH2D ICAM1 IDNK IER3 IFI16 IFI27 IFI35 IFI44 IFI44L IFI6 IFIH1 IFIT1 IFIT3 IFIT5 IFT56 IGF2BP3 IKBIP IL1R2 IL24 IL6ST INKA2 INSIG2 IRAG2 IRF9 ISCA2 ISG15 ITGA7 ITPK1 ITPKC JMJD1C KATNBL1 KBTBD6 KCNE1 KCNG2 KCNH7 KCNJ15 KIAA0319 KL KLF5 KLHDC8B LAMP3 LAMTOR5 LASP1NB LCN2 LDHA LDLR LETM2 LGALS1 LGALS9 LGR6 LILRA5 LIMS2 LOC102723475 LOC400499 LSM6 LTA4H LTF LY6E MAFG MAGOH MAOA MAPRE1 MCEMP1 MCM2 METTL9 MFGE8 MFSD1 MFSD2A MGST1 MICA MLLT11 MMADHC MME MMP8 MMP9 MOSPD3 MOV10 MPO MRPL52 MS4A4A MTF1 MVD MX1 MX2 MYBL1 MYH7B MYL6 NADK NDE1 NDST2 NDUFA13 NDUFA3 NDUFA7 NDUFB1 NDUFS3 NEDD9 NFKBIA NHS NINJ2 NKAPL NLRP1 NOCT NR3C2 NRAS NTNG2 OAS1 OAS2 OAS3 OASL OAT OLAH OLFM4 ORM1 ORM2 ORMDL2 PARP12 PARP14 PARP9 PATL2 PAX5 PDGFC PDSS1 PELI2 PEX11B PFKFB2 PFKFB3 PGAM1 PGD PGLYRP1 PHF5A PID1 PIM3 PITHD1 PKN2 PLA2G7 PLAC8 PLAC9 PLCB1 PLEKHG1 PLK3 PLXDC2 POLB POLE4 POLR1C PPBP PPCDC PPIE PPL PPM1M PPM1N PPP1R12B PPP1R14A PRKD2 PRR5 PRRG4 PSMB4 PSTPIP2 PTGER2 PTGES PTRHD1 PYM1 RAB11FIP1 RAB13 RAB20 RAB2B RAB33A RACK1 RAF1 RBIS RBX1 RESF1 RETN RFLNB RGCC RICTOR RIGI RNASE2 RNF213 RNF24 ROMO1 RPL10 RPL18 RPL18A RPL27 RPL29 RPL35 RPL37 RPL39 RPL4 RPL41 RPL7 RPS13 RPS15A RPS16 RPS18 RPS19 RPS2 RPS21 RPS27 RPS29 RPS3 RPS5 RPS6 RPS6KA5 RPSA2 RSAD2 RSL24D1 RSPH3 RTP4 RUFY4 RUNX2 S100A12 S100A8 S100A9 S1PR1 SAMD9L SAMHD1 SAMSN1 SAXO6 SAYSD1 SCLT1 SDHC SEMA4D SERP1 SERPINB1 SERPING1 SESN2 SGK1 SH2D2A SHFL SHISA5 SIGLEC1 SIRT5 SLC1A3 SLC1A5 SLC22A1 SLC25A28 SLC25A3 SLC25A40 SLC45A4 SLC51A SLC75A1 SMCHD1 SMIM15 SMOX SMPD2 SMPDL3A SMPDL3B SMTNL1 SNRPD2 SORT1 SP140 SPATC1 SPATS2L SPECC1 SPINT2 SPRY1 SRGAP2B SRI SSR4 ST6GALNAC2 ST8SIA4 STARD10 STARD5 STAT1 STAT2 STOM SULF2 SUSD3 SVIP SYNE2 TAF13 TASL TCL1A TCL1B TCN1 TDRD9 TFF3 TGFBR3 TIFA TLE1 TMCC1 TMCC2 TMCC3 TMEM120A TMEM164 TMEM184B TMEM252 TMEM272 TMEM273 TMOD2 TNF TNFRSF10D TPT1 TRANK1 TREX1 TRIM22 TRIM38 TRIM5 TRIM56 TRMT6 TSPO TUT7 UBE2L6 UBL5 UBN1 UBR2 UCK1 UFM1 UPB1 UPP1 UPP2 UQCC5 UQCR10 UQCR11 USF1 USP18 UXT VIM VMP1 VNN1 VPREB3 VSIG4 WLS XAF1 XPO6 ZBP1 ZC3H12A ZC3HAV1 ZCCHC2 ZDHHC19 ZDHHC3 ZNF496 ZNF684 ZNFX1
Column: 12967_2019_2037_MOESM13_ESM.xlsx-Supplemental_11_Classifier_gene-Immune_related
Caption: total, a set of 56 predictive genes were identified in this way (Additional file **13**)  Additional file 13. Classifier genes EVM vs BM1 (56 and 37 genes)

Genes (639): A2M ABHD12B ACER3 ACP3 ACSL1 ACTB ACVR1B ADAM8 ADAM9 ADAMTS2 ADAMTS3 ADAMTSL3 ADCY4 ADGRE1 ADGRE2 ADGRG3 ADM AGFG1 AGPAT2 AGTPBP1 AGTRAP ALOX5 ALOX5AP ALPK1 ALPL ANKRD22 ANKRD34B ANKS1A ANO10 ANO3 ANOS1 ANPEP ANXA1 ANXA3 AP5B1 APBB2 APLP2 APMAP APOL3 AQP9 ARG1 ARHGAP24 ARHGEF40 ARL11 ARL4C ARL8A ARLN ARPC5 ARRB2 ASPH ATP11B ATP6AP1 ATP8B4 ATP9A B4GALT5 BASP1 BAZ1A BCAT1 BCL11B BCL2A1 BCL3 BCL6 BCL9L BHLHE40 BPI BRI3 BST1 C19orf38 C1QA C1RL C1orf162 C3AR1 C5AR1 CA10 CA4 CACNA1E CALN1 CAMK4 CAMKK2 CAP1 CAPG CARD11 CARD6 CASP5 CC2D2A CCNJL CCR1 CCR7 CD163 CD177 CD2 CD226 CD247 CD28 CD38 CD3D CD3G CD5 CD55 CD58 CD59 CD6 CD63 CD82 CD8B CD93 CD96 CDA CDC25B CDC42EP3 CDH18 CEACAM3 CEACAM4 CEBPA CEBPB CEBPD CETP CFP CKAP4 CLC CLEC4D CLEC4E CLIC1 CLRN1 CMTM6 CNGB1 CNTN4 CNTNAP3 COLGALT1 CPD CPEB4 CPNE4 CR1 CREB5 CRISP3 CRISPLD2 CSF2RA CSF3R CSGALNACT2 CST7 CTSD CX3CR1 CXCR1 CXCR2 CYBC1 CYP1B1 CYSTM1 DAAM2 DACH1 DCC DCPS DDAH2 DENND3 DGAT2 DHRS13 DHRS3 DHRS9 DLC1 DNAH17 DOCK10 DOK3 DPY19L3 DRAM1 DSC2 DUSP1 DYSF E2F3 ECE1 ECHDC3 EEIG1 EFHD2 EMILIN2 ENTPD7 EPSTI1 ERC2 ETS2 EVL EXOC6 EXOSC4 F5 FAM151B FAM20A FAM53C FAR2 FCAR FCER1G FCGR2A FCN1 FES FFAR2 FGD4 FGF13 FGR FHIP1A FKBP5 FLOT1 FLOT2 FLVCR2 FNDC3B FOLR3 FOSL2 FPR1 FPR2 FRAT2 FSD1L FURIN FYN GAB2 GADD45A GALNT14 GALNT17 GALNT2 GAPDH GAS7 GBP4 GCA GK GLI3 GLT1D1 GMFG GNLY GNS GPC6 GPR141 GPR160 GPSM3 GRAP GRAP2 GRAPL GRB10 GRINA GRM7 GRN GUCY2C GYG1 GZMA H2AC18 H2AC19 H2BC21 H3-3A HAUS4 HCK HGF HK3 HLTF HLX HP HPR HRH2 HSH2D ICOS ID3 IER3 IFI30 IFI44L IFIT1 IFITM1 IFITM2 IFITM3 IFNGR1 IFNGR2 IL10RB IL17RA IL18R1 IL18RAP IL1R1 IL1R2 IL1RAPL1 IL1RN IL21R IL27 IL2RB IL4R IMPA2 IMPDH1 INSIG2 INSL6 IQGAP1 IRAK3 IRS2 ISG15 ITGA4 ITGAM ITGAX ITGB2 ITK ITPKC JDP2 JPT1 JUNB KCNE1 KCNE3 KCNG2 KCNH7 KCNIP4 KCNJ15 KCNJ2 KCNMA1 KIAA0825 KIAA0930 KIAA1217 KIF13A KIF1B KIFC3 KLF12 KLF7 KLHL2 KLRD1 KREMEN1 LAT LAT2 LCK LCP1 LDHB LDLRAP1 LEF1 LILRA2 LILRA5 LILRA6 LILRB2 LILRB3 LIMK2 LIN7A LIPC LIPN LMNB1 LMO2 LMTK1 LOC102723475 LOC105375112 LPCAT2 LRG1 LRPAP1 LRRC4C LRRC8C LRRFIP2 LTB4R LTBP1 LTF LY9 LY96 LYN MAFG MAL MAML2 MAML3 MANSC1 MAP7 MAPK14 MARCKS MBOAT2 MBOAT7 MCEMP1 MCTP1 MCTP2 MEGF9 METRNL METTL9 MGAM MKNK1 MLLT3 MLLT6 MMP25 MMP8 MMP9 MPZ MS4A4A MS4A6A MSL3 MSRB1 MTARC1 MTF1 MTMR3 MTUS2 MX1 MXD1 MYBPC3 MYL6 MYO10 NABP1 NAIP NAMPT NBEAL2 NCAM2 NCF2 NCF4 NDST1 NELL2 NFAM1 NFATC2 NFE2 NFIL3 NFKBIA NIBAN1 NINJ2 NLRC4 NLRP12 NME8 NPL NQO2 NSUN7 NUDT16 NUMB NUP210 OLAH OLFM4 OSCAR OSM OTULINL P2RX1 PADI2 PADI4 PAQR8 PCED1B PCTP PCYT1A PDGFC PEAK3 PFDN1 PFKFB3 PFKFB4 PGD PGK1 PGLYRP1 PGS1 PHC2 PHTF1 PIM3 PLAAT4 PLB1 PLBD1 PLCG1 PLD1 PLIN3 PLIN5 PLSCR1 PLXNC1 POR PPARG PPARGC1A PPM1M PPP1R3B PRDM5 PRELID1 PRKCD PRKCH PROK2 PRUNE2 PSTPIP2 PTGES PTPRD PTPRT PYGL PYHIN1 PZP QPCT QSOX1 RAB20 RAB24 RAB27A RAB31 RAB32 RALB RALGAPA2 RALGDS RASA3 RASGRP1 RASSF2 RBFOX1 RBM47 RBPJ RCAN3 REPS2 RETN RGS18 RHOG RHOH RNASE2 RNF125 RNF141 RNF144A RNF144B RNF149 RNF175 RNF24 ROPN1L ROR2 RPL22 RPS6KA1 RRAGD RTN3 RYR3 S100A11 S100A12 S100A6 S100A8 S100A9 S100P SAMD3 SAMSN1 SAT1 SBF2 SBNO2 SCPEP1 SDCBP SEMA4A SEPTIN1 SEPTIN6 SEPTIN9 SERINC5 SERPINA1 SERPINB1 SESN2 SFXN5 SH3GLB1 SH3PXD2B SHKBP1 SHOC1 SHROOM4 SIGLEC14 SIGLEC5 SIGLEC9 SIPA1L2 SIRPA SIRPB1 SIRPB2 SIRPD SIRPG SIT1 SKAP1 SKAP2 SLC11A1 SLC16A3 SLC1A3 SLC22A15 SLC22A4 SLC25A44 SLC26A8 SLC2A3 SLC36A1 SLC37A3 SLC49A4 SLC51A SLC6A6 SLC7A6 SLC8A1 SLC9D1 SLFN5 SMAP2 SMTNL1 SNX3 SOCS3 SORT1 SPATC1 SPI1 SPN SPOCK2 SPON2 SPTLC2 SQOR SRGN SRPK1 ST3GAL4 ST6GALNAC3 STEAP4 STOM STX11 STX3 STXBP2 SULT1B1 SYTL2 TACC2 TALDO1 TBC1D8 TBKBP1 TBX21 TBXAS1 TC2N TCAIM TCF7 TCN1 TDRD9 TECPR2 TESPA1 TG TGFA THEMIS TIMP2 TKT TLR1 TLR2 TLR4 TLR5 TLR6 TMEM120A TNFAIP6 TNFRSF10C TNFSF13B TNIK TOR4A TP53I11 TPST1 TRA TRABD2A TRAT1 TRB TRIB1 TRIM25 TRPM2 TRPS1 TSHZ3 TSPO TXK TYROBP UBASH3A UBE2D1 UBXN2B UGCG UNC13C UNC5A UNC5D UPP1 USB1 VASP VCAN VNN1 VNN2 VSTM1 WDFY3 WSB1 XAF1 ZBTB16 ZDHHC19 ZDHHC20 ZFP36 ZNF438 ZNF467 ZNF516 ZNF536
Column: 12967_2019_2037_MOESM6_ESM.txt--genes
Caption: categories related to innate immunity including macrophage activation (Top 1 category; fold enrichment of 9.1**6**)  Additional file 6. BM1 vs C (DEGs fold1_sig)

Genes (46): ACOT9 CACNA1A CCNJL CFAP58 CLEC1A CMPK2 DDX60 DDX60L EIF2AK2 EPHB1 EPHB2 EPSTI1 FAM174B FBXO39 GLI1 HAL IFI44 IFI44L IFIT1 IFIT3 IFT56 IHO1 KIAA0319 MEGF9 MX1 MX2 NTNG2 OAS1 OAS2 OAS3 OASL PARP14 PARP9 PLSCR2 REPS2 RSAD2 SIGLEC1 SPATS2L TMCC3 TMEM252 TOR1B TRIM22 XAF1 ZBP1 ZC3HAV1 ZCCHC2
Column: 12967_2019_2037_MOESM15_ESM.xlsx-Supplemental_12_Classifier_gene-EVM_specific_classifier_genes
Caption: genes that were predictive of the sample being an enteroviral meningitis sample (Additional file **15**)  Additional file 15. Classifier genes EVM specific genes

Genes (523): ABCG1 ABHD3 ACER3 ACO1 ACOT9 ADAR ADGRE1 ADGRE3 AGFG1 AGRN AHSP ALOX5AP ANKFY1 ANKRD22 ANKRD34B AP1S1 AP3B2 APOL1 APOL2 ARFIP1 ARHGAP25 ARHGAP26 ARRDC3 ARRDC4 ASPRV1 ATP13A3 ATP5F1A ATP5MJ ATP5PB ATP9A AVIL BATF BATF2 BAZ2B BPI BTN3A2 C1orf122 C1orf162 C3AR1 CA4 CACFD1 CAMK2G CAPG CASS4 CATSPER1 CC2D1B CCR3 CCRL2 CD163 CD177 CD24 CD300LB CD44 CD48 CD63 CD79B CD82 CDADC1 CDC26 CDK17 CEP19 CEP63 CERS2 CETP CFAP92 CHCHD7 CHI3L2 CHIT1 CHKA CHST11 CIB3 CISH CKAP4 CLCN2 CLEC17A CLEC1A CLEC4D CLEC9A CMKLR1 CMPK2 CNFN CNPPD1 COLGALT1 COMMD6 COMMD8 COX6A1 COX6B1 COX7A2 COX7A2L COX8A COXFA4 CPNE5 CPPED1 CR2 CRISP3 CUEDC1 CXCR2 CXorf58 CYB561 CYB5R3 CYBB CYC1 CYP4F12 CYSTM1 DAZ3 DBN1 DDAH2 DDX60 DDX60L DEFA1 DEFA1B DEFA3 DGKI DGLUCY DHCR7 DHX34 DIP2B DOCK5 DPM3 DTX1 DTX3L DYTN E2F1 EEF2 EGLN1 EIF2AK2 EIF5A ELAPOR1 ELOB ENTPD7 EPHB1 EPHB2 EPSTI1 ERH ETS2 ETV7 EVA1C EXOSC4 FABP6 FAM174B FAM20A FBXO39 FBXW2 FCER1G FCGR3B FCRL2 FECH FFAR3 FHIP1A FLII FOXC1 FRMD3 FRY FSD1L FUZ GADD45A GALM GALNT2 GAPDH GBP6 GDPD3 GGCX GGT5 GLI1 GLS GPAA1 GPR155 GPR68 GRAMD1B GRB10 GRINA GYG1 GYPB H2BC18 H4C11 HAL HBD HERC5 HERC6 HES4 HGF HK3 HMGA1 HNRNPH3 HP HPGD HPR HS3ST3B1 HSH2D ICAM1 IDNK IER3 IFI16 IFI27 IFI35 IFI44 IFI44L IFI6 IFIH1 IFIT1 IFIT3 IFIT5 IFT56 IGF2BP3 IKBIP IL1R2 IL24 IL6ST INKA2 INSIG2 IRAG2 IRF9 ISCA2 ISG15 ITGA7 ITPK1 ITPKC JMJD1C KATNBL1 KBTBD6 KCNE1 KCNG2 KCNH7 KCNJ15 KIAA0319 KL KLF5 KLHDC8B LAMP3 LAMTOR5 LASP1NB LCN2 LDHA LDLR LETM2 LGALS1 LGALS9 LGR6 LILRA5 LIMS2 LOC102723475 LOC400499 LSM6 LTA4H LTF LY6E MAFG MAGOH MAOA MAPRE1 MCEMP1 MCM2 METTL9 MFGE8 MFSD1 MFSD2A MGST1 MICA MLLT11 MMADHC MME MMP8 MMP9 MOSPD3 MOV10 MPO MRPL52 MS4A4A MTF1 MVD MX1 MX2 MYBL1 MYH7B MYL6 NADK NDE1 NDST2 NDUFA13 NDUFA3 NDUFA7 NDUFB1 NDUFS3 NEDD9 NFKBIA NHS NINJ2 NKAPL NLRP1 NOCT NR3C2 NRAS NTNG2 OAS1 OAS2 OAS3 OASL OAT OLAH OLFM4 ORM1 ORM2 ORMDL2 PARP12 PARP14 PARP9 PATL2 PAX5 PDGFC PDSS1 PELI2 PEX11B PFKFB2 PFKFB3 PGAM1 PGD PGLYRP1 PHF5A PID1 PIM3 PITHD1 PKN2 PLA2G7 PLAC8 PLAC9 PLCB1 PLEKHG1 PLK3 PLXDC2 POLB POLE4 POLR1C PPBP PPCDC PPIE PPL PPM1M PPM1N PPP1R12B PPP1R14A PRKD2 PRR5 PRRG4 PSMB4 PSTPIP2 PTGER2 PTGES PTRHD1 PYM1 RAB11FIP1 RAB13 RAB20 RAB2B RAB33A RACK1 RAF1 RBIS RBX1 RESF1 RETN RFLNB RGCC RICTOR RIGI RNASE2 RNF213 RNF24 ROMO1 RPL10 RPL18 RPL18A RPL27 RPL29 RPL35 RPL37 RPL39 RPL4 RPL41 RPL7 RPS13 RPS15A RPS16 RPS18 RPS19 RPS2 RPS21 RPS27 RPS29 RPS3 RPS5 RPS6 RPS6KA5 RPSA2 RSAD2 RSL24D1 RSPH3 RTP4 RUFY4 RUNX2 S100A12 S100A8 S100A9 S1PR1 SAMD9L SAMHD1 SAMSN1 SAXO6 SAYSD1 SCLT1 SDHC SEMA4D SERP1 SERPINB1 SERPING1 SESN2 SGK1 SH2D2A SHFL SHISA5 SIGLEC1 SIRT5 SLC1A3 SLC1A5 SLC22A1 SLC25A28 SLC25A3 SLC25A40 SLC45A4 SLC51A SLC75A1 SMCHD1 SMIM15 SMOX SMPD2 SMPDL3A SMPDL3B SMTNL1 SNRPD2 SORT1 SP140 SPATC1 SPATS2L SPECC1 SPINT2 SPRY1 SRGAP2B SRI SSR4 ST6GALNAC2 ST8SIA4 STARD10 STARD5 STAT1 STAT2 STOM SULF2 SUSD3 SVIP SYNE2 TAF13 TASL TCL1A TCL1B TCN1 TDRD9 TFF3 TGFBR3 TIFA TLE1 TMCC1 TMCC2 TMCC3 TMEM120A TMEM164 TMEM184B TMEM252 TMEM272 TMEM273 TMOD2 TNF TNFRSF10D TPT1 TRANK1 TREX1 TRIM22 TRIM38 TRIM5 TRIM56 TRMT6 TSPO TUT7 UBE2L6 UBL5 UBN1 UBR2 UCK1 UFM1 UPB1 UPP1 UPP2 UQCC5 UQCR10 UQCR11 USF1 USP18 UXT VIM VMP1 VNN1 VPREB3 VSIG4 WLS XAF1 XPO6 ZBP1 ZC3H12A ZC3HAV1 ZCCHC2 ZDHHC19 ZDHHC3 ZNF496 ZNF684 ZNFX1
Column: 12967_2019_2037_MOESM9_ESM.txt--genes
Caption: 680 DEGs (34**9**)  Additional file 9. EVM1_EVM2 vs BM1 (DEGs fold1_sig)

Genes (749): ABCD2 ABLIM3 ACBD7 ACE2 ACER3 ACSF2 ACSL1 ACTB ACVR1B ACVRL1 ADAM11 ADAM9 ADAMTS2 ADAMTS3 ADCY3 ADGRE1 ADGRE3 ADGRG1 ADGRG2 ADGRG3 AGFG1 AGPAT2 AGTRAP AJAP1 ALOX15 ALOX5 ALOX5AP ALPL ANKRD22 ANKRD30A ANKRD34B ANKRD36B ANKRD62 ANKUB1 ANOS1 ANXA3 AP1S1 AP3B2 APH1B APMAP AQP9 ARG1 ARK2C ARL8A ARLN ARRB1 ARRB2 ARRDC4 ARSF ARSH ASB11 ASB2 ASPH ATP2C2 ATP9A B3GNT8 BACE2 BASP1 BATF BCAT1 BCKDK BCL11B BCL2A1 BCL3 BCL6 BCL9L BEX5 BHLHE40 BMP3 BPI BRI3 BST1 C19orf38 C1GALT1C1 C1QA C1QB C1orf122 C1orf162 C3 C3AR1 C3orf18 C8orf88 CA4 CACFD1 CACNA1E CACNG6 CACNG8 CALCR CAMKK2 CAMP CAPG CAPN9 CARD11 CARD6 CASS4 CATSPER1 CBS CCDC86 CCM2L CCNB3 CCNDBP1 CCR3 CCRL2 CD163 CD163L1 CD177 CD200R1 CD24 CD244 CD247 CD28 CD48 CD55 CD59 CD6 CD63 CD82 CDADC1 CDC42EP3 CDC42SE1 CEACAM4 CEBPB CEBPD CFP CHCHD7 CHIT1 CHRDL1 CHRFAM7A CIB3 CKAP4 CLC CLDN11 CLEC17A CLEC19A CLEC4D CLEC4E CLEC6A CLIC1 CMKLR1 CNGA4 CNGB1 CNIH4 CNNM1 COL4A5 COL4A6 COL9A2 COLGALT1 COX7A2 COX8A CPA3 CPNE5 CR1 CRISP3 CRISPLD2 CRTAM CSGALNACT2 CST7 CTCFL CTDSPL CTSD CXCL16 CXCR3 CYB561 CYBB CYP1B1 CYP24A1 CYP4F12 CYSTM1 DAAM2 DACH1 DAZ3 DBNL DCN DCUN1D3 DCX DDAH2 DDIT4 DGAT2 DHCR7 DHRS9 DLGAP2 DNAH17 DOK3 DPY19L3 DRAM1 DSC2 DSG2 DTHD1 DUSP1 DYSF DYTN E2F1 EBI3 ECHDC3 EHD1 EIF1B EMILIN2 ENHO ENPP5 ENTPD7 EPHB1 ERLIN1 ESAM ESRP1 ETS2 EVA1C EXOSC4 F5 FAM153A FAM20A FAM9B FAS FBN1 FBXW2 FCAR FCER1A FCER1G FCRL3 FCRL6 FERMT3 FES FGD4 FGR FHIP1A FKBP5 FLII FLOT1 FLT3 FLVCR2 FOLR3 FOXC1 FPR1 FPR2 FRMPD4 FRY FSD1L G6PD GABRR3 GADD45A GALNT14 GALNT2 GAPDH GAS7 GATA2 GCA GDPD3 GDPD5 GGT5 GGT7 GIPR GLDN GLI3 GM2A GNG5 GNS GP9 GPC4 GPR108 GPR141 GPR160 GPR20 GRAMD1A GRB10 GRINA GRN GRXCR1 GUCY2C GUCY2D GYG1 GYPB H1-0 H2AC18 H2AC19 H2BC12 H3-3A H3C4 HBD HDC HES4 HGF HK3 HLTF HMGB2 HMGB3 HOXB2 HP HPCAL4 HPGD HPR HRH2 HRH4 HS6ST2 HSH2D ICAM1 ICAM2 IER3 IFFO2 IFIT1B IFITM1 IFNGR1 IGF2BP3 IGFBP2 IL11RA IL17RA IL18R1 IL18RAP IL1B IL1R1 IL1R2 IL27 IL2RB IL4R IL5RA IMPDH1 INHBB INSIG2 INSL6 IQCJ-SCHIP1 IRAK3 IRS2 ITGA2B ITGA7 ITGAM ITPKC IVNS1ABP JDP2 JUNB KCNE1 KCNG1 KCNG2 KCNH7 KCNJ2 KCNMA1 KDF1 KIAA0930 KIAA1210 KIF1B KIFC1 KIFC3 KL KLF12 KLF5 KLF7 KLHL17 KLHL2 KLRB1 KLRD1 KLRF1 KMT5A KNDC1 KRT72 LAMTOR5 LAX1 LBHD1 LCK LCN2 LDHA LDLR LGALS1 LGALS13 LGALS2 LGR6 LILRA4 LILRA5 LILRA6 LILRB3 LIMK2 LIMS2 LIPC LIPN LMNB1 LMO2 LOC102723475 LOC102724560 LOC105375112 LOXL1 LPCAT4 LRG1 LRPAP1 LRRN1 LSM6 LTB4R LTF LY9 LYLDT1 MACIR MAFG MANSC1 MAOA MAP1LC3B MAP1LC3B2 MAPK11 MAPK14 MAPRE1 MARCKS MARCO MCEMP1 MCTP1 MCTP2 MERTK METTL9 MFSD1 MGAM MGST1 MKNK1 MLLT1 MMADHC MME MMP8 MMP9 MORN3 MOSPD3 MPIG6B MPO MPZ MRNIP MS4A2 MS4A4A MSL3 MSRB1 MSRB2 MTARC1 MTF1 MTX1 MXRA8 MYBL1 MYD88 MYL6 MYO10 NABP1 NAIP NCALD NCF4 NDRG4 NDST2 NECAB1 NEDD4 NELL2 NFATC2 NFE2 NFIL3 NFKBIA NFKBIZ NINJ2 NLRC4 NLRP3 NME8 NMUR1 NOC2L NOP10 NOX1 NOX3 NOXA1 NPR3 NPTXR NQO2 NR3C2 NRCAM NSUN7 NTSR1 NUDT16 NXF2 NXF2B OAT OLAH OLFM4 OPRL1 ORM1 ORM2 ORMDL2 OSCAR OSM OTULINL OXSM P2RX1 P2RY10 P2RY2 P2RY6 PADI2 PADI4 PAG1 PAK3 PASD1 PCOLCE2 PDGFC PDSS1 PEAK3 PEX3 PFDN1 PFKFB2 PFKFB3 PFN2 PGD PGK1 PGLYRP1 PGS1 PHC2 PHKA1 PHTF1 PID1 PIK3R6 PIM3 PLA2G7 PLAAT5 PLAC1 PLAC8 PLB1 PLBD1 PLCH2 PLIN3 PLIN5 PLK3 PLPP3 PLS3 PMAIP1 PNMA2 PNMA6A PNPLA1 POR PPARG PPBP PPM1M PPM1N PPP1R14A PRDM5 PRELID1 PRF1 PRKCD PRKCH PROK2 PRR5 PRR5L PRSS23 PRSS33 PRSS41 PRY PSENEN PSTPIP2 PTGDR PTGER2 PTGES PYGL PYHIN1 QPCT QSOX1 RAB11FIP5 RAB13 RAB19 RAB20 RAB32 RAB36 RAB44 RABAC1 RAC2 RALGAPA2 RARG RASGEF1A RASSF7 RETN RHOG RHOU RILPL2 RIMBP3 RIMBP3C RNASE2 RNF141 RNF144B RNF175 ROMO1 RPH3A RPS6KA5 RPS6KA6 RSPH14 RUNX2 RUSF1 S100A11 S100A12 S100A6 S100A8 S100A9 S100P SAMD3 SAMSN1 SAP30 SAT1 SAXO6 SCN1B SCNN1A SDCBP SDHC SELENOM SEMA4A SEMA6B SERPINA1 SERPINB1 SERPINB10 SESN2 SGK1 SGMS2 SH2D1B SH2D2A SH3GLB1 SH3PXD2B SHFL SHKBP1 SHROOM2 SHROOM4 SIGLEC14 SIGLEC5 SIGLEC8 SIGLEC9 SIPA1L2 SIRPA SKAP1 SKIDA1 SLC11A1 SLC15A3 SLC16A3 SLC16A9 SLC1A3 SLC25A40 SLC26A6 SLC26A8 SLC2A3 SLC36A1 SLC37A3 SLC40A1 SLC51A SLC5A8 SLC9D1 SLCO4A1 SLCO4C1 SMAD1 SMAP2 SMIM3 SMOX SMPD3 SMPDL3A SNED1 SNPH SNX3 SOCS3 SOD2 SORT1 SPATC1 SPC24 SPINT2 SPN SPNS3 SPRY1 SQOR SRGN SRI SRPX2 SRRM4 SSX2 SSX2B ST6GALNAC3 STAT4 STEAP4 STOM SULF2 SULT1A1 SULT1B1 SYCP3 SYN1 SYTL2 TBC1D8 TBX20 TBX21 TC2N TCEAL9 TCN1 TCN2 TDRD9 TEX30 TFF3 TG TGFBR3 THBS1 THRB TIFA TIGD3 TIGIT TIPARP TLE1 TLR2 TLR5 TM4SF20 TMEM120A TMEM185B TMEM26 TMEM273 TMEM35A TMEM45A TMIGD3 TMT1B TNF TNFAIP6 TNIP3 TOR4A TP53I11 TPST1 TRA TRABD2A TRAF7 TRANK1 TREML2 TRG TRIB1 TRIM45 TRIQK TRPM2 TRPS1 TSHZ3 TSPO TSPYL2 TXN UBE2J1 UGCG UGT2B11 UNC5A UPB1 UPP1 UPP2 USB1 VIM VNN1 VNN2 VSIG1 VSIG4 WASF3 WNT10A WSB1 ZBTB16 ZBTB7B ZC3H12A ZDHHC19 ZDHHC20 ZFP36 ZFYVE28 ZNF181 ZNF438 ZNF534 ZNF582 ZNF608 ZNF683 ZNF703 ZSCAN4
Column: 12967_2019_2037_MOESM8_ESM.txt--genes
Caption: Also, single DEGs were quite similar as for Method A (Additional files 7 and **8**)  Additional file 8. BM1 vs C_all (DEGs fold1_sig)

Paper: PMC6708255
